Gene lists read by software from the paper's tables and supplementary files (Rummagene). Names were converted to human gene symbols, whatever the organism studied; row order is not kept.

Genes (5): GGCT, GLS, GLYAT, TAT, TGM2
Column: genes-14-00109.nxml--Haplotype

Paper: PMC9859409
